Paper: PMC11304650
Gene lists read by software from the paper's tables and supplementary files (Rummagene). Names were converted to human gene symbols, whatever the organism studied; row order is not kept.

Column: 13059_2024_3340_MOESM2_ESM.xlsx-Supplemental_Tumoral_MSI_Normal-Gene_name
Genes (778): IMPA1 BPNT1 ANKRA2 SLC35A3 AOPEP CCDC125 GFM1 PAK2 COL6A3 TAF9B MRE11 PAFAH1B1 RBFOX2 PRKAR2B PPP4R2 CATSPERB FAM135A UBE2F EXTL2 NCOA6 CASD1 NDUFV2 PHF3 RYR1 MACROD2 ATP5PO CARMIL1 MYO10 CCNI2 RARS2 PLEK ABHD5 MGST2 MCOLN3 CDS1 TMEM131 KAT2A CEP43 ROBO1 DZIP3 SRBD1 CD164 SCN2A DTL GMFB SAT1 SANBR SFT2D2 SHMT1 SCYL3 PEX2 NSUN2 MBD5 AP2S1 MARVELD2 KREMEN1 DMXL2 UFM1 SF1 MATR3 NDEL1 RINT1 BLM KIF13B LRRK2 NOSTRIN LRRC28 DBF4 VPS4B ERBIN NEDD1 PPP2R5C IL17RB SGTB RPAIN WDR19 CCNT2 ATP6V1E1 LRBA DDHD1 IFT52 GOLGA6L10 MECOM LRRC37A3 NUP54 SCEL DAB2 SLC71A2 FBXO16 CFAP68 TP53BP2 COX5A STAG1 RPL21 EIF4A2 ARHGEF2 HM13 CPEB2 TMEM237 GTF2B PSMB3 BOD1L1 INTS4 KDM6A HENMT1 ST3GAL1 LNPK NFXL1 ZNF800 ZNF844 AGO3 SCP2 SEC31A RASA2 MCUR1 IPO5 NBPF15 DCTN3 SINHCAF RGL3 LGR5 IQCK UTY ANKRD13A METTL5 SLC4A11 RPP40 UBR2 NCAPG2 RAD54B FBXW11 HSPH1 SASS6 SHPRH ATF2 EXOSC9 CLASP2 MTIF2 ARHGAP11A METAP1 ATXN2 DIP2A THEMIS FOCAD DDIAS PIP5K1B POP4 DLG2 RPL9 NACA EIF2S2 C1orf50 ANP32B PPP4R3B TMEM62 PTPN12 DUSP10 MTCH2 NAA16 PGGT1B CENPK LUC7L CENPH GRAMD1C SLC9A6 HECW2 ZNF3 FRYL SMAP1 FEZ2 RAB3GAP2 PITPNA SPAG9 TC2N ATOX1 PBRM1 SPAST ALG5 POLQ UBXN2B ECI2 FGGY EIF4G3 SLC35B3 CCDC88A SLC12A2 DTNB CLEC2B NUDT4 HEATR3 UBR1 PSMB7 FANCI KIF14 CYB5R4 TDP1 PPP2R2A FAM3D HMGCS1 SENP6 NHS PRC1 IFT54 TMEM181 LGALS4 REL BMP2K SCFD1 PDE9A BMAL2 C2CD5 ZDHHC21 NEK5 SLC30A5 ST3GAL6 KIAA0586 NDUFS4 SEC24A ADAM32 UCHL3 RIF1 NARS2 PKIB SLC39A11 COPS7B EP300 PAPOLA TRAPPC6B MAP2K3 LRRC36 USP25 NDUFB5 PPIL3 SLC12A9 PLGRKT ASH1L PAK1 RNF168 ADAM28 WASHC3 RAB13 IFI44 STK39 SAR1B TLK2 KYAT3 TMEM87B KCTD3 AUP1 EPCAM RBL2 LGMN BCL7B ADAP2 METTL8 GTF2H2 ATG2A PRELID2 MYDGF NEDD4L YTHDF3 AP1M2 TRIM35 SLC5A1 EML2 CFAP92 KDM5B GK C2orf76 EMC2 POT1 APTX DRAM2 KATNBL1 ARID4A NUBP1 EVI5 TAF1B CHD6 NDUFAF2 ZNF141 FYB1 PTGES3 ASB1 SKA1 FCGR2C CYP2J2 STARD4 PDS5A KMT2C NBN UPF3A AP3S1 RPS18 HAUS6 ASNS SLC10A7 EPS15 PTPRA FIP1L1 SMAD1 ALKBH8 SLC35D2 AGK HEATR5B CCDC136 TIMM9 AKR7A3 VRK3 RUFY1 CENPP SUMO1 ENTPD5 PDE4B ATP11B RTTN GOSR1 LGALS1 PIWIL4 ATG3 SEPSECS SNRPG PACRGL RAB3IP POC1B IQCB1 ADAM10 ANKIB1 RC3H2 RPRD2 PSME1 BRIP1 PREX1 LMBR1 HEXB ANKRD13C RASSF6 SUMF2 FANCA ATP9B NCF2 DHX57 RNF138 OXSR1 MRPL13 MYO6 ZNF445 LPIN3 ACAT1 AMACR SMC6 GPBP1 MIOS TSLIG1 ZNF585A MON2 PCNP RETSAT ATOSA NSD3 SLC35A1 MSH4 SPPL2A DYNC1I2 ARHGEF28 MX1 ZNF267 MANBA PAPOLG GSAP BCL2L13 CPLANE1 ZNF763 PTPN13 SLC29A2 HECTD4 YWHAE SDHD GTF2A2 CDC42BPA CDKL3 CUL1 PLSCR1 NUFIP1 CREBRF ARID3B ARID4B TSPAN6 APBB2 DENND4C CHMP5 PCCA CCDC18 NIPA2 TBC1D15 LMO7 BABAM2 ATAD5 VSIG1 TBC1D19 MTA3 APPL2 PSMA5 CAPN9 NAE1 PTK2 ECHDC1 ARNT MED1 TIMM17A USP53 FGD4 FAM120B SH3RF2 FAN1 SENP1 CHM TFRC PRPSAP2 CCDC66 ABCC1 NEK4 CMTM7 TRAPPC9 ATP5F1B LAMP1 EIF3K USP32 TMEM68 SKIC3 DEPDC1 EHF PLK4 NUBPL DENND1B SLC30A6 PPP3CA RHOBTB3 MELK AFG3L2 DAP3 ARHGAP10 IL6R UGGT2 MICU2 ZRANB3 KLRC1 USP8 SKAP1 PHF2 PSMD4 ITPRID2 COPS4 MBIP CDK5RAP1 SEL1L3 ITGAV CKB GOLGA2 SAXO6 CSPP1 PAM SCAMP1 DLG1 DENND5A ETFA FANCM AGA RELCH RAD51 UBA2 FANCL RSRC1 UBE2K LRRFIP2 DTYMK TRAF5 MYCBP ASL TPMT NUP153 ERC1 TSPAN12 LIPH BECN1 MEIS2 MTMR3 ESCO1 SLC35D4 COBL DEDD2 SLC6A14 HYCC2 POLR1A ELP1 SOBP IMMT ZNF708 SAE1 EIF3M B4GALT6 PAN3 FAM13A MPZL1 OSBPL9 PLPPR4 NAMPT CRYZL1 EIF3L ARHGEF7 USP34 CHRFAM7A MRPS18C NOL9 TOP2B SIRT2 ZNF664 PDK1 POLR3G FAM76A ANO10 PYROXD1 FUNDC2 MED4 CALD1 CPAP DCAF8 ANKRD36B FCHO2 DBT HADH BIVM EPB41L2 YAP1 ATG5 BRWD3 PGBD1 TTC3 EIF2AK2 PHTF2 DCAF6 C1orf21 CLIP1 KIF3A APOO PLEKHG1 CD274 DHX30 ZNF43 TMEM14C ARPC3 FMO3 MGAT5 GSDMB ATL3 PARK7 PEX1 ATXN7L1 AK2 AHCTF1 ZER1 SPAG5 ESCO2 CFI FAP BRCA2 IL33 LAMA2 VPS35 DCUN1D4 TM9SF2 DCP2 NPC2 ZNF700 ATP2A2 CDC45 CHD1L UTP6 UBE2D3 RPL26 TPD52L1 GOLGA4 RBM34 SH2D4A AK3 RALGPS2 RNF214 ARAP2 GPBP1L1 RNF145 SBNO1 SMCHD1 RMP64 CD46 ESF1 BBS5 RFC3 CCDC77 DENND3 RNF14 ORC2 PDIA5 CFDP1 CTNND1 ZBTB10 UBA6 ZDHHC20 TARBP1 ARHGEF39 LRWD1 DNAH2 HDHD2 SECISBP2L ERCC8 RB1CC1 ACTR3 TPK1 SPNS3 RPGR HNRNPK TIMMDC1 RNF13 MYO5C DISC1 SP100 SPG11 TCEANC RPS27A KIAA1328 CENPE TOP2A PIGR SFI1 NFIA PROSER1 PXMP2 STX8 NAP1L1 FIRRM ARMCX2 GOLGA6L9 MCCC1 TRAM1 PIBF1 WRN ANXA9 HDAC1 MAP4K3 PRCC PHF14 HNRNPC ARAP1 LRRC40 PDXDC1 TBC1D2B PLEKHA5 CCDC150 NPAT TMA16 TTC23 CAPN8 STAU1 CCDC110 ATP11A YIPF4 UHMK1 MARK3 FAM151B ANKRD36 WDR75 VPS36 PPP2R3C TRABD2A DDX3X EMC3 GPN1 CAPZA2 BLOC1S6 TOP6BL SNX16 DCAF10 ST14 SULT1B1 COP1 RBM5 PSIP1 TUBD1 AMBRA1 DAZ2 SNRPE RIC1 FAM162A C2CD3 CEP85L MYO3B TANC1 MAGOH FDPS MGST3 SF3B6 SOS2 COQ3 BTNL9 MPHOSPH6 LPIN2 DNTTIP2 ABI2 PDCD6IP SPICE1 AQP7 TERF1 MOGAT3 DMC1 QTRT2 CHEK2 TMEM161B SLC25A14 BLTP1 TMLHE PAIP1 GLMN TUT4 MYO9A ARPC2 DPY19L4 CDH17 TRPM7 SNAP23 TBPL1 STK38L MYH15 RHOA AURKA ZFY GARNL3 PPIA DDX1 TMX3 VPS45 SYTL4 TAB3 TBC1D31 VMP1 RPL36A RAI14 FGD3 ASAP2 ZNF283 E2F6 ALPK1 OBI1 CEP97 SPTBN2 ZBTB14 PPA2 CD3D PABPC1 TOP3B RPS6KB1 MYSM1 FNDC3A NPHP3 PTP4A2 EIF2S3 RBM39 RMND1 MKNK1 HERC3 STK24 CCDC112 CEP250 CDK19 SEC23B MINDY1 AGAP1 PODXL HPF1 PIGP

Column: 13059_2024_3340_MOESM2_ESM.xlsx-Supplemental_Tumoral_MSS_Normal-Gene_name
Genes (143): PHF21A TTI1 ANLN FZD6 NOL10 NXN POLR3GL CSDE1 TENT4A RAD1 ARID4A ACER3 MLLT6 SLIRP POLB SF3B3 MIGA1 DMTF1 ARHGEF10L CAAP1 CLYBL IFRD1 TTC8 THADA SGO1 AHI1 FAM13B IFT74 PSMA4 DCLRE1B KANSL1 PBX2 PHKA2 EIF2A SCEL PAXBP1 ACAA2 ANAPC1 NXF3 ULK2 CCP110 REXO2 DPH7 AFTPH TPST1 UBE2T MAP4K5 SIPA1L1 PPP4R2 SESTD1 MKKS HNRNPD NUP155 CENPH RC3H1 LARP1B CKAP5 CDC16 PPP2R5E KIF3A MACF1 RAB4A TMEM161B PPP2R5C FASTKD3 ENOPH1 DMAC2L NOX1 RTF2 C5orf34 NAA20 KIF13A ATXN2 ZNF273 ERMP1 SIRT6 CANX CAMKMT ERI3 ANKRD13C PHF1 LGTN HLCS MRPL3 SMYD5 DUS4L PRDM4 NCF1 SANBR ARF3 SASS6 SLC39A5 HNRNPH1 RNF144B ECE1 CLIP1 PELI1 PPP1R12A ADIPOR2 MED30 MAP3K7 TTF1 ZNF397 MBOAT1 SUCO DENND1A EPB41L5 ZDHHC13 HNRNPM SLMAP ZNF326 RBBP8 ENTPD6 SYNE2 UBXN2B DIAPH3 CCM2 CDKAL1 C8orf76 ATF7IP2 FBXO28 FBXO7 KIF20A AFDN LARP4 FYB2 CATSPERZ PMS2 SCHIP1 CSNK1G3 RPS3A VRK2 PSMD10 GOLGA4 ANKRD31 TIMM9 GRK4 TOE1 ZMYM5 NDUFB6 TRMU PTPN11 DTNA

Column: 13059_2024_3340_MOESM2_ESM.xlsx-Supplemental_Tumor_MSI_Tum_MSS-Gene_name
Genes (266): TSLIG1 KCTD3 MLLT6 DMTF1 TPST1 PHTF2 DZIP3 CDC16 C8orf76 RC3H1 CCDC88A CENPH YWHAE RPL21 RB1CC1 POLB PAXBP1 UBE2K ARHGAP11A ANKRD13C SLC39A5 MRPL13 TTI1 SKIC3 RNF144B KDM6A MIOS PTPN11 SLC35A3 SNRPG CDS1 PSMD10 CPLANE1 PAFAH1B1 MRPL3 BOD1L1 ANAPC1 SDHD TIMM9 HNRNPD EIF2S3 ATP5F1B SCHIP1 CLYBL PELI1 CAMKMT RNF145 HECW2 RPS3A ARHGEF10L FANCL YIPF4 LARP4 TBC1D2B ANKRD31 MAP4K5 PDE4B NAP1L1 RNF214 LUC7L UBE2T NAA20 TTC23 REXO2 DTNA RAB4A FASTKD3 SYNE2 CHM PHKA2 PLGRKT HSPH1 HNRNPH1 SLIRP MED4 CSNK1G3 SF3B3 NDUFB6 TTC8 PMS2 TPK1 ZRANB3 COX5A RBBP8 ZMYM5 PPP1R12A TCEANC VRK2 ACAA2 ANLN CDH17 SANBR TOE1 PAPOLA ULK2 RIC1 FBXO28 NCF1 BRWD3 MKKS SF1 ENTPD6 ARPC3 PLEKHG1 HLCS METAP1 ARPC2 FRYL IFRD1 TMEM161B TBC1D19 KIF20A KIF13A PHF1 CCM2 LRRC40 AP3S1 AFTPH NAMPT CDKAL1 UBXN2B MAP3K7 TTF1 DENND1A SNRPE PDS5A UPF3A GFM1 MGST3 PHF21A HNRNPM SLC35A1 SGO1 NEDD1 GTF2H2 ENOPH1 FZD6 ARF3 CKB PPP2R5C ERI3 EIF2A NOX1 BBS5 ESCO2 CATSPERZ IFT54 PTP4A2 ATP11B ZDHHC13 ITPRID2 TMX3 PBX2 CLIP1 FAM13B ACER3 TRMU TOP2A MBOAT1 FBXO7 ZNF141 ZNF397 DBT SCEL MRE11 SIPA1L1 ANP32B NUBPL PPP2R5E EMC2 PPP4R2 AFDN AGA CANX APPL2 GRK4 NUP155 TBPL1 AFG3L2 PRDM4 TENT4A TPMT AURKA CSDE1 YAP1 MACF1 VPS35 NUFIP1 RAD1 MIGA1 CCDC112 SUCO PSMA5 TOP6BL SHPRH MED30 EXOSC9 DIAPH3 ATXN2 UTY SLMAP UBA6 ENTPD5 RTF2 ORC2 SASS6 NUP153 DBF4 LGTN ARID4A ADAM10 ERBIN LARP1B ECE1 ASNS NXF3 DMAC2L PROSER1 SESTD1 TAF9B AHI1 FEZ2 KIF3A ANKIB1 EMC3 DPH7 LRRC37A3 NOL10 DCAF6 C5orf34 IPO5 RPAIN SPICE1 KANSL1 GOLGA4 SMYD5 IFT74 RAB3IP EML2 ITGAV CCP110 ERMP1 MON2 ATF7IP2 UBA2 HNRNPC THADA RAB3GAP2 ZNF273 POLR3GL CKAP5 PARK7 SIRT6 FYB2 CAAP1 NXN DUS4L RPP40 SAE1 PSMA4 ZNF326 ADIPOR2 NCOA6 TMEM62 DCLRE1B EPB41L5

Column: 13059_2024_3340_MOESM3_ESM.xlsx-ES985_all_MS-Gene_name
Genes (906): SCEL PRC1 DLG2 UHMK1 RNF168 TTC8 ARNT ST3GAL6 KANSL1 ZDHHC21 DDX3X RPRD2 MYO5C STAG1 LGR5 EXOSC9 MACROD2 CCM2 SLC30A5 KDM6A BPNT1 ANKRD36B MARK3 CCDC110 SCAMP1 SIRT6 CPAP PODXL DCAF8 TBC1D19 ARID4A LRRC40 ABCC1 ERBIN SLC4A11 EPS15 NUBPL IQCB1 ARPC3 TMEM131 CSPP1 SLC35B3 SLC35D2 EIF3M FIRRM MED1 NOSTRIN C2orf76 MTIF2 ESCO1 HECTD4 SF3B6 LRRK2 CHD6 AQP7 SUCO FAM162A MPZL1 BABAM2 ABHD5 EIF4A2 SLC30A6 PRCC RNF214 FANCM FDPS ANKRD13C PAPOLA ATF7IP2 MAGOH ECHDC1 ATP11A METTL5 TRAF5 CDKL3 AGO3 RPL21 DCTN3 SECISBP2L RBBP8 PELI1 ATP2A2 BLM CDKAL1 HPF1 CDS1 TARBP1 SF3B3 TAF9B GRK4 TRABD2A SH3RF2 AP2S1 TMEM237 SLC29A2 RHOBTB3 EIF2A SLC39A5 CLASP2 NBN HENMT1 PTPN11 UBA6 TPK1 PABPC1 PHKA2 SPNS3 HNRNPK MRPS18C CAPN8 TPD52L1 KIAA1328 RAB3IP CYP2J2 TRPM7 OBI1 ZNF3 PAXBP1 PSME1 IL33 KREMEN1 MATR3 POP4 SRBD1 PLEK PDIA5 DBT NDUFV2 AURKA ZNF844 VPS45 CDC42BPA BLOC1S6 SFT2D2 ATG5 BLTP1 TTI1 NAA20 CCNI2 AOPEP PBRM1 CPLANE1 CCDC88A MTMR3 NDUFB5 SPICE1 NPC2 C2CD3 PGBD1 FRYL NAE1 CCDC66 FAM135A GOLGA6L10 PHF21A GOLGA2 ARHGEF28 TIMM9 MGAT5 ARMCX2 ADIPOR2 DIP2A CD274 NCAPG2 METAP1 ARPC2 SMAP1 EIF3L FAM3D CREBRF NDUFS4 ATF2 RINT1 NBPF15 CCDC77 CENPE DAP3 STK24 UPF3A LMBR1 FZD6 RBM39 RIF1 BCL2L13 LNPK APBB2 SESTD1 MYO9A NEDD1 ZFY PAIP1 DISC1 FOCAD NDUFB6 CHM ASNS RPL36A PPP1R12A POLB AUP1 NEK5 POLQ RAD51 SLMAP POLR1A ARHGEF7 BMAL2 STX8 SIPA1L1 DTYMK FANCL INTS4 CFAP92 BRCA2 CCNT2 FBXO16 LRRFIP2 UBXN2B UBR2 ARHGAP11A RC3H2 DPH7 PDE4B HNRNPD NDUFAF2 WDR19 IPO5 MYSM1 DDHD1 GTF2B TIMMDC1 GRAMD1C CENPP TDP1 TRAPPC9 PLGRKT DIAPH3 SHPRH NOX1 PDE9A DENND5A PXMP2 RAB3GAP2 LMO7 TBPL1 ABI2 UTP6 SLC35A1 SCFD1 MAP4K5 TMEM68 HNRNPH1 MICU2 DCLRE1B APPL2 AGA MAP3K7 TCEANC AK2 LRBA COP1 ACAA2 TRIM35 CCDC18 FGGY PRKAR2B ZNF585A BBS5 HEXB IL6R ANLN DDX1 RTF2 MGST2 SENP6 TLK2 STK38L EIF2S2 DTL AMACR EPCAM PARK7 SAE1 FAM76A COQ3 NSUN2 DMTF1 ANP32B NXN SAT1 CLYBL ANO10 SLC9A6 PCCA SNAP23 BIVM TMA16 CFAP68 CAPZA2 COX5A RHOA TRAPPC6B DTNA RB1CC1 DPY19L4 MED30 SUMF2 SCP2 KIF13B MRE11 PSMA5 ORC2 SOS2 CDH17 SIRT2 ARAP2 NPHP3 SEPSECS EPB41L5 PSMA4 FBXO7 ATP11B KIF3A FUNDC2 SOBP STK39 RPS3A CKAP5 LARP1B EP300 MSH4 CSDE1 ERC1 NDEL1 LARP4 PLEKHG1 IQCK DBF4 KCTD3 LAMP1 PROSER1 BRWD3 VRK2 CLIP1 LRRC36 IMMT HM13 EMC2 MRPL13 GK LRRC28 DCP2 MYDGF GFM1 TMEM14C NUP155 MAP4K3 ESCO2 DMAC2L EXTL2 SPAG9 LGTN CALD1 CPEB2 HNRNPM RPL26 TMEM161B PPP2R2A DUS4L PIWIL4 ENOPH1 ATXN2 PTK2 TMEM181 AFTPH SCHIP1 PTPRA ATAD5 SUMO1 PSIP1 PPP3CA AP1M2 ARHGEF2 PBX2 PAN3 KDM5B LIPH DCAF10 C8orf76 TP53BP2 TC2N PPP2R3C TRAM1 ETFA FAN1 PACRGL USP25 NSD3 RFC3 DENND1B SMAD1 UBR1 RPS18 YIPF4 CCDC112 RASSF6 TMLHE TOP2B RBFOX2 CHMP5 VRK3 UFM1 BRIP1 KMT2C SLC6A14 RIC1 TENT4A REL ELP1 DAZ2 TIMM17A ZNF267 MON2 UBA2 SPAST ITGAV COPS4 RMND1 CSNK1G3 ENTPD6 SEL1L3 CASD1 TUBD1 SEC31A USP8 CCP110 PDCD6IP SAR1B FANCA RALGPS2 ENTPD5 CDC16 ZNF397 USP53 RNF145 GPN1 AK3 RNF14 RBM5 PGGT1B TAB3 MINDY1 CHRFAM7A TMX3 TANC1 RYR1 SENP1 SLC10A7 COL6A3 TSLIG1 RAB13 ZNF700 ROBO1 CKB CDC45 PDXDC1 PRELID2 MARVELD2 ARHGAP10 CHD1L DMC1 MACF1 ST14 DTNB IFI44 ZNF141 NXF3 DMXL2 SHMT1 GOLGA6L9 PLEKHA5 MKKS MEIS2 CAMKMT ARID4B ANKIB1 PITPNA CFDP1 EMC3 SPAG5 IFRD1 ADAP2 NOL10 PHTF2 ARHGEF39 YTHDF3 BOD1L1 MECOM RPS27A TOP3B PLK4 SLC12A2 YWHAE RAD54B UBE2T SINHCAF BECN1 HLCS FAM120B MKNK1 TAF1B COBL ATP9B ZNF273 CAPN9 DCAF6 WDR75 PDS5A RAB4A CCDC136 RSRC1 TBC1D15 UBE2F ANKRD13A HADH NACA QTRT2 PAK1 PPA2 EML2 ARAP1 SBNO1 VPS4B SASS6 ATL3 PTPN13 RPAIN SDHD LPIN2 TBC1D2B ARID3B NCOA6 BTNL9 OSBPL9 SPG11 KIF20A FAP CD46 KATNBL1 NUBP1 DYNC1I2 LGMN ARHGEF10L SGO1 SLC25A14 TERF1 AKR7A3 IFT54 ECE1 PPP4R3B HECW2 ALG5 OXSR1 GOSR1 FYB1 SEC24A LUC7L AFG3L2 SLC5A1 HDAC1 CRYZL1 MYO3B PHF1 MIOS PMS2 WASHC3 CFI RNF13 PCNP APOO ANKRD31 ZER1 CTNND1 MBIP MYCBP FANCI PSMB3 SYTL4 SGTB ADAM10 MCOLN3 RARS2 PDK1 FAM13B TUT4 FMO3 DCUN1D4 RAD1 ATOSA SLC35D4 SPTBN2 PHF14 UGGT2 SKIC3 POC1B DHX57 ESF1 MCUR1 ATXN7L1 DUSP10 PPP4R2 AP3S1 CYB5R4 LRRC37A3 VSIG1 TPMT SLC35A3 FASTKD3 AHI1 ALKBH8 GOLGA4 PIGR THADA MIGA1 PLSCR1 HEATR5B GTF2A2 FAM151B USP34 DNTTIP2 NEDD4L METTL8 POLR3G GLMN PPP2R5C YAP1 UTY GSAP SAXO6 UCHL3 PYROXD1 NCF1 PIBF1 NAA16 AGAP1 NUDT4 DAB2 MANBA DENND4C MGST3 FBXW11 ZNF800 TOP2A MCCC1 ADAM28 EPB41L2 ANKRA2 MELK RASA2 VPS35 HAUS6 ZDHHC20 PRDM4 LGALS4 SKAP1 CEP85L PHF2 LPIN3 DENND3 MAP2K3 PTGES3 HERC3 PTPN12 ACTR3 GMFB PSMD10 NPAT PHF3 SNX16 EHF CARMIL1 NFIA RNF138 BMP2K DNAH2 FGD3 MOGAT3 KIAA0586 SKA1 CENPK FGD4 RPS6KB1 MLLT6 NAMPT CCDC125 NARS2 PEX2 LRWD1 AMBRA1 ANXA9 GPBP1 IMPA1 TSPAN6 SMCHD1 PRPSAP2 KIF14 TOE1 PIGP GSDMB LAMA2 PPIA ZBTB10 EVI5 NOL9 GPBP1L1 DZIP3 DEDD2 CEP250 SNRPG MYO10 SLC12A9 FYB2 NCF2 FBXO28 HEATR3 SMC6 TTC3 CENPH PKIB PLPPR4 PPIL3 MX1 MBOAT1 EIF2S3 SCN2A ADAM32 BCL7B CLEC2B ASL PAK2 ASH1L ZMYM5 EIF3K DHX30 C5orf34 PTP4A2 FIP1L1 SPPL2A HMGCS1 GTF2H2 NFXL1 USP32 ASAP2 RPL9 EIF2AK2 PEX1 ZNF326 TMEM62 CATSPERZ PAM RBL2 DRAM2 C1orf21 ZRANB3 ACAT1 SANBR FAM13A COPS7B RPP40 EIF4G3 HSPH1 UBE2D3 TTC23 ATP5F1B ERMP1 RC3H1 AGK KIF13A SEC23B CATSPERB SMYD5 GARNL3 C1orf50 RUFY1 ZDHHC13 NUP54 NUFIP1 RNF144B PPP2R5E ST3GAL1 STAU1 B4GALT6 TTF1 DLG1 SF1 SFI1 RETSAT FNDC3A TOP6BL RGL3 SLIRP KAT2A UBE2K TPST1 IL17RB ANAPC1 ZBTB14 ERI3 CEP97 ATG3 CDK5RAP1 RAI14 LGALS1 PAPOLG FEZ2 ZNF445 PSMB7 RMP64 ACER3 TBC1D31 POLR3GL MYH15 PIP5K1B IFT52 TMEM87B MBD5 RBM34 MYO6 IFT74 DEPDC1 CHEK2 ATOX1 C2CD5 FCHO2 TSPAN12 KLRC1 MTA3 MPHOSPH6 TM9SF2 NAP1L1 HNRNPC TFRC ZNF708 ANKRD36 CEP43 PREX1 FCGR2C HYCC2 CDK19 ULK2 CD164 REXO2 TRMU E2F6 ARF3 STARD4 ZNF763 ZNF43 VPS36 DENND1A ATG2A POT1 THEMIS SLC71A2 NEK4 ITPRID2 APTX VMP1 ATP5PO SH2D4A ZNF664 SNRPE MTCH2 CAAP1 CMTM7 MED4 ATP6V1E1 RPGR ECI2 HDHD2 KYAT3 WRN ASB1 RTTN ALPK1 CUL1 SULT1B1 CANX ERCC8 AFDN PAFAH1B1 RELCH NUP153 ZNF283 NIPA2 AHCTF1 SP100 SCYL3 MRPL3 CCDC150 SLC39A11 DDIAS CD3D PSMD4 NHS SYNE2

Column: 13059_2024_3340_MOESM4_ESM.xlsx-Data-Unnamed_1; 13059_2024_3340_MOESM4_ESM.xlsx-Data-Unnamed_22
Genes (95): ATAD5 GOLGA4 CDKAL1 NAP1L1 NUP54 DAP3 MBIP TAF9B SANBR RNF214 MRE11 FANCL NUP153 C8orf76 ASH1L SEPSECS PAPOLA CCDC112 IFRD1 KIF20A ATP11B RPS6KB1 POC1B BMAL2 MAP4K5 RELCH BOD1L1 PROSER1 PIGP TBC1D19 FCHO2 POLB PHTF2 CSNK1G3 KIF13B UBXN2B KIF3A FRYL AFDN PLEK TPK1 LUC7L PAXBP1 CHM RAB3GAP2 YWHAE UTY MX1 IFT54 KDM6A AMBRA1 DHX30 RB1CC1 NEK5 C1orf21 PPP2R5C EMC3 HSPH1 NEDD1 RIC1 CDC45 RNF145 ADIPOR2 MON2 ATXN2 NUFIP1 VPS36 SPICE1 ACAT1 TOP2A PABPC1 COP1 PDS5A EXOSC9 ZNF3 UBA2 MED4 ORC2 ITGAV IPO5 GFM1 ARHGAP11A TBPL1 TBC1D2B COPS4 PTP4A2 CPLANE1 PRDM4 PSMA5 METTL8 TMX3 DDX3X PIBF1 PSMD4 ATP2A2

Column: 13059_2024_3340_MOESM5_ESM.xlsx-Supplementary_table_S4-gene
Genes (215): RPS6KB1 NBEAL1 FAM111B AFDN PIGP TBC1D2B LRTM3 ADD3 TMEM97 KIF20A TTLL10 ESRP1 PHF2 C8orf76 DAP3 INO80E PPP1R12B COBLL1 SEPSECS PRRT2 MED4 PLEK TAF1B AASDH CSNK1G3 BICRA ASXL1 UBA2 SRPRA ARHGAP11A NUP54 OR7E24 UBXN2B LUC7L GRIK2 WDTC1 IFRD1 CLOCK ZNF3 PTP4A2 FGFBP1 NAP1L1 DYNC1I2 PDS5A BMPR2 MBD4 RELCH JPH4 ELAVL3 MUC15 KMT2C AIM2 PHACTR4 TFAM SPINK5 FANCL ITGAV KIF3A LTN1 SLC9A8 CEP164 CDKAL1 C1orf21 LMAN1 ENO4 SLC23A2 RNF43 LARP7 RAD50 GOLGA4 BMAL2 UBR5 MNS1 SLC60A2 MYH11 TMX3 EIF2B3 TEAD2 BOD1L1 CDC7 ORC2 KNOP1 PMS1 HSPH1 SEC31A DNA2 ZNF365 ATXN2 SYCP1 BAX DENND1C MX1 TPK1 TOP2A MIS18BP1 TAF9B CDC45 ACVR2A SLC35G2 CCDC150 MXRA8 DDX3X ZFTRAF1 CCDC112 DHX30 TBPL1 MSH3 EXOSC9 NEK5 BCAS3 ASH1L ATAD5 ZNF518A GOT1L1 PSMD4 POC1B EMC3 DDX27 TTK RIC1 EPHB2 POLB TRIM59 SEC63 ABCF1 PROSER1 KDM6A VPS37B PRKDC RNF145 PPP2R5C AMBRA1 ATG3 ATP2A2 RBM27 UTY SLC35F5 SLC22A9 ATR PIBF1 MINAR1 PAPOLA SPICE1 ITPRID1 DNAH12 COPS4 MAP4K5 RPL22 XYLT2 IPO5 GFM1 WNT16 CCDC18 HRNR PCDHGA10 MAPRE3 CPLANE1 USF3 PABPC1 PRDM2 ATP11B TBC1D19 HMMR SANBR WDR55 TMEM60 CASP5 SETD1B HTR4 ABCC5 PSMA5 MRE11 NEDD1 MARCKS SLC16A4 CCDC178 DOCK3 RB1CC1 KIF13B NUP153 PHTF2 TMBIM4 TCF7L2 ICE2 TBC1D23 YWHAE NUFIP1 RNF214 CHM RAB3GAP2 ACAT1 RBMXL1 TGFBR2 COP1 IFT54 MON2 UPF3A PAXBP1 MIDEAS TVP23A MYL1 ARL10 ADIPOR2 ASTE1 THAP5 TMEM254 CDH26 DLGAP3 GRB14 METTL8 SYNJ2 OR52N5 VPS36 FRYL MBIP

Column: 13059_2024_3340_MOESM6_ESM.xlsx-Genes-gene
Genes (134): METAP1 PPHLN1 ATXN7L1 AMBRA1 PDCD6IP ARHGAP11A PARK7 ESCO1 LSM14A RNF138 SLC44A1 NUP54 DLG1 OPA1 COBL PTGES3 FGGY NAMPT CRYZL1 UHMK1 UFM1 PPA2 RNF145 FAM162A EIF3M PLSCR1 HDHD2 IMMT KCTD3 GOLGA4 BPNT1 PHF3 DHX30 TMEM161B SLC10A7 TLK2 RBM5 GTF2A2 STK39 ST14 NEDD4L UTY NFIA EPS15 ARID4B ERC1 USO1 MYO6 STX8 SLC12A2 LPIN2 YTHDF3 PDIA5 TM9SF2 HNRNPH1 NIPA2 PEX2 NACA CSNK1G3 SFT2D2 TOP2B PDXDC1 TTC3 NCOA6 NDUFAF2 PPP4R2 NQO2 GOLGA2 NDUFS4 FAM13B ARAP2 STAG1 ALPK1 EIF4G3 HMGCS1 GPBP1 TMEM14C MPND DRAM2 TANC1 HNRNPD ASH1L PTPN13 CTNND1 FDPS CSDE1 SEC31A CSPP1 SIPA1L1 PTK2 CUL1 FBXW11 NOL10 MRPS18C FAM76A SYNE2 PCCA FAM135A SUMO1 PPP1R12A UCHL3 DIP2A ENTPD5 ARAP1 RBL2 RNF214 ARNT DYNC1I2 NOX1 SAE1 FRYL ATXN2 PKN2 USP34 AGAP1 SECISBP2L MAP4K3 E2F6 EIF4A2 DBT ATF2 SMC6 MPZL1 ARHGEF7 HNRNPM SEL1L3 CPEB2 PAPOLA RC3H1 PLEKHA5 SLC35A1 PTPN12 PPP2R2A PAM

Column: 13059_2024_3340_MOESM7_ESM.xlsx-Tested_RNA_factor_ExonSignature-Unnamed_8
Genes (8): SRRM4 RBM4 RBM10 FUBP1 SF3B1 U2AF1 SRSF2 SRSF1
